Paper: PMC6738113 (part 3 of 9)
Gene lists read by software from the paper's tables and supplementary files (Rummagene). Names were converted to human gene symbols, whatever the organism studied; row order is not kept.

Column: 41416_2019_477_MOESM10_ESM.xlsx-MUT-0-120-ID
Caption: peaked between 30 and 60 min following stimulation (Fig. 4a, b and Supplementary Table **8**)  Supplementary Table 8
Genes (1895): ITGB1BP2, GLDC, MAT2A, TMEM198, ARSA, ZNF598, JMY, CARD10, PDZD2, FSCN2, PLXNA1, NEB, MAPKBP1, PARP15, SIRAL2, CPT1B, IDH1, SELENOP, TRIB3, PLA2G7, MC1R, MAP3K6, METRNL, SLC22A31, INPP5E, RSKR, DENND4B, ARRDC4, ANP32B, AMOTL2, NHEJ1, MICALL2, SYF2, ABLIM1, SMARCA2, NOTCH1, LURAP1L, GRIN2C, ZNF25, WDR48, ICOSLG, NOL6, SRC, DEPP1, PGAM1, GAB1, TRPM2, TMEM139, KDM6B, PPRC1, ESRRA, ACTRT3, SLC25A13, FLCN, FNIP2, DZIP3, INPP1, TIGD6, ARC, NREP, ATRNL1, OPLAH, DDX31, PNRC1, PHEX, FBXO44, CDH24, SYNPO2, RB1CC1, DMPK, ALS2CL, PGAM4, PHLPP2, MYRIP, TGM1, P4HA1, ANTXR1, ELL, TRIQK, SPATA2L, RELB, MGAM, CYP2E1, IGF2, ENGASE, AKAP13, BBS5, RHBG, ZNF385C, NAA10, PFKFB3, HOXA3, ZNF84, EPS8L1, ZCCHC7, NPIPB4, HILPDA, SMARCC1, ZNF707, RUNX2, KLLN, GNB1L, HOXA5, SULT1A4, DSC3, ENTPD2, ZGPAT, DPF1, SLX1A, MST1R, MMP23B, CEP170B, PLSCR4, GPR153, TTLL4, SHC2, CDC42BPG, HRH1, ZFYVE28, DDIT4, GRAMD2A, PHLDA2, CCDC142, RAD9A, SLU7, DOHH, STX1A, CFAP20DC, HES4, DNAH1, DUSP5, TRIM10, PEG10, RELL2, ZFP69B, MAP3K11, ZNF85, PHLDB2, ARHGEF10, CKAP5, SCART1, SLC35C1, METRN, WDR72, D2HGDH, NBAS, EPB41L4A, AJUBA, TANC2, PRSS51, CCDC78, SLC7A6, MAP2K3, ARVCF, SSBP4, DRC7, RTL5, MSH5, ZNF184, SRF, PRR15L, GPAT2, TOB1, MTUS1, MFNG, TNFRSF1A, NME2, SOWAHB, GEMIN4, BAHD1, MLLT3, ZNF410, PBXIP1, SENP3, TBX1, PTGER4, NUSAP1, BAK1, BCL11B, COL13A1, ATG14, LDHA, PRKCG, CCNA2, COMMD5, PDGFB, RFX3, RELT, MED22, TAF1C, NCAPD2, PPP6R2, URGCP, RAB4B, STAMBPL1, NAB2, ZNF787, ZNF816, FBXW5, TTLL3, AMH, RRP1, C8orf58, MDFI, DNASE1L2, RAPSN, VPS18, FASTK, TTL, ZNF276, EDEM1, FAM241A, LRP1B, LASP1NB, POTEE, RRP9, GPR146, ATG16L1, SPATS2L, FAM111A, NR4A1, TLCD2, FHIP2B, TLCD3A, CHAC1, LIX1L, PBX1, BICDL1, SLC7A1, GRIN2B, SARS2, DPY19L4, SMG5, TSEN54, GRHL3, KANSL1L, ZNF324, BAIAP3, ANKLE1, ANTKMT, PGM2L1, CYB561A3, SEMA3D, YPEL1, LAMA5, POLR1B, PDE5A, BNIP3, KCNB1, IPPK, ZNF845, UCN, IGFBP5, MAN1A1, FHOD3, MICAL1, ANO9, ARL4A, ZNF165, NFKBID, ZNF142, ZNF367, GFY, PLEKHA2, UQCC5, SH2B3, HK1, ELP4, H1-0, KCTD18, KIF26A, NDUFAF2, ASTE1, BRD7, ACRBP, TNIK, TMEM184A, RAB7B, NICOL1, SLCO4A1, MAOA, OGFRL1, ZNF696, PEAR1, CHST1, SAMD10, OR51I1, FN1, NEK5, MAP1A, PSIP1, UST, LIMCH1, ABCC10, SERTAD4, NLGN3, SRPX2, RUMY3, TRAPPC12, FERMT3, LRP2BP, NOTUM, CHST15, ATL1, CREBRF, CHML, GOSR2, ZNHIT2, CCNG1, ADAM11, TLE1, RHBDL3, BSCL2, CKAP2L, BCAR3, CXXC5, SNED1, EIF1B, C9orf85, SNX3, DDAH1, C1orf159, EGR1, MAP2, CFAP57, KCTD13, OVOL1, HS3ST1, FBXL6, BICRAL, AGRN, TRIM47, TCP11L2, NLRC5, WDR97, CHD9NB, OPRL1, DLEC1, SIVA1, ARHGAP45, FGD3, TNXB, PRIMA1, HOXA7, MAML2, CAMK4, MAPK11, SLC1A1, CCNG2, SMOX, CALD1, TYW1B, DIXDC1, ADCY6, TSLIG3C, CFAP46, SERPINE1, CCDC74B, CYP27B1, SLC49A3, BCL2L11, ULBP3, SPRY4, EBAG9, HELB, ARL6IP5, TMEM144, GLIS2, KCTD16, SOCS3, ARHGAP39, CD44, KREMEN2, SLC2A12, NPR2, POTEF, MAPRE3, RIBC1, PNPLA7, BTN3A2, MIS18BP1, TNFSF9, MRPL38, PDE11A, SCN1B, ESRP2, TRIM69, TESK1, RHBDD3, GBA2, KIAA0232, F3, TOP2A, CXXC4, SCYL3, RHPN1, SLC61A1, FAM53A, IQGAP1, PDE12, ATG101, ZFYVE27, CDK19, TLR1, TTLL5, FAM174C, KRCC1, RASSF7, MAMDC4, CORO7, DSG2, KLHL24, RDH13, GPR157, RORC, PXDC1, WDR62, NEK2, FANK1, CEBPB, TICAM1, UTRN, MAN2A2, HCFC2, NUCKS1, SLC10A3, CRY2, RASSF6, SLC30A1, KLRK1, NR6A1, RPL27A, FAM219A, TTK, CARNS1, TBC1D3I, PI15, CDKN3, CFDP1, SMPD2, PISD, VPS37D, TCAP, LOC102724023, SUCLG2, MRPL41, NEK3, ACAA2, DSP, ZNF669, AOC2, EPHA1, POLR2L, MAP3K15, DIAPH3, APOBEC3A, PABPC1, NFRKB, KIAA0513, SPTSSB, NDUFS7, GDF15, TYK2, C19orf12, SCLY, PUSL1, EIF4A1, CACNB1, FABP6, WRAP73, E2F2, TAS2R3, PLCH1, ACP7, DNAH10, AGO2, DAB2, CD151, LLGL2, TPT1, NUDT16L1, AP1S2, PPARGC1B, IGHMBP2, ST3GAL2, KIF17, SIGIRR, ARMH4, TRIM2, TMEM63C, AEN, PLAT, C2CD2, PER3, LMX1B, DEPTOR, SLC17A9, CD101, TSPAN4, SRGAP1, CDR2L, COL1A1, TBC1D24, GPS2, EME2, MYO19, MIMS1, NDUFA11, VCF2, OLA1, NR2C2AP, TMC4, DNAJC8, PLEKHJ1, NBR1, SLC24A1, HSF4, PARD6B, PKD1, RNF103, WDR4, SH3BGRL, MUS81, GALNS, NKX2-8, LSM7, PITX1, PARD3, ZNF326, TMEM175, ARAP2, VWCE, GSTCD, GPSM2, MARCKS, SPACA9, SLC39A10, CATSPERQ, TCEAL8, ZBTB44, PDF, HGFAC, BYSL, TMEM186, TENT5B, AMDHD2, PWWP2B, SOX8, ZCWPW1, ELF1, AK9, STK40, PNKP, EIF1AD, POLR1H, CFAP74, PGP, CEP164, RWDD2B, CTU2, KCNIP2, MYO15B, COX6A1, ABRAXAS1, MAP6D1, PPP1R10, KMT2B, ACHE, KIF11, BEGAIN, TRPM4, TRNAU1AP, NFKBIA, BLID, AK7, L3MBTL1, SENP8, MB, PTTG1, CLASRP, CLN8, DARS2, CAMK1D, BAX, DLGAP5, HELZ2, RFNG, CMC2, IKZF2, NRBP2, PITPNC1, APOLD1, KIF20A, TMEM259, IFTAP, HKDC1, SNTB1, RAD54L2, CRTC3, SLC2A6, CA8, C14orf132, CHMP1B, GPX8, TNFRSF25, ATP2B4, KCND1, NAT9, RPS6KB2, UBC, CBX4, SELENOO, NAA60, RAD51AP1, DUOX1, PRRT2, LRAT, CIAO2B, PRR11, JMJD4, TPI1, ABHD17A, BMF, CPS1, PRDM16, TFAP2E, SMS, ZNF791, SKIDA1, FERMT2, QTRT1, CEP68, NR1D1, PRR5, CAMKK1, NUAK2, TMEM86B, PIK3IP1, WDR31, KIFC3, CCDC61, MROH6, SHISA8, AKAP12, UBE2F, CD24, MEMO1, PTMA, ITPR2, AOC3, SKI, CC2D1B, IQCN, FAM81A, CMBL, ENPP5, TRPV6, AK4, TENT4A, PRDM8, CDK5RAP3, LIF, PUS10, NOP2, JAG2, RRS1, ADCK5, REX1BD, KAT6B, LRRC14, ONECUT3, PCDH7, LIPT2, SLC12A4, RASGRF1, RRAD, FBXO32, FBXW9, PDK4, CBARP, PHF13, SEMA7A, SUPT3H, HESX1, CAPN15, FAM162A, NPIPB6, SOX13, ZC3HAV1L, ATG2A, TMEM45A, PGGHG, FANCA, CDAN1, SERPINA1, C3orf62, TOLLIP, OSTM1, BAZ1A, UQCRH, GDPD3, BRAT1, IKBIP, RNF182, HOXB2, ZNF658, CASKIN1, CARD9, TRIM3, RICTOR, RHOBTB1, NBEA, ZKSCAN1, NDUFA3, RASSF1, ANGPT2, GGA3, KDM4D, PABPC1L, SBF1, SPTBN5, PSTK, TMTC2, ARB2A, SMAD9, TMC6, CHRNA10, EIF5AL1, TMEM201, NUP35, MTG1, KLHL28, TGFBR3L, ASPNAT, GPANK1, GPRIN3, CCDC122, SHROOM1, SH2B1, MBD6, DHX34, RHOT2, PADI3, ABCB6, MROH1, RND1, MARCHF3, GPR179, C6orf136, ZNF572, SPRY3, VCAN, MCRIP2, KIAA1143, GATM, RPL23, RNF217, RHOU, ABCB8, ANO1, ZNF292, ZNF217, ARK2C, BDH2, MYBBP1A, CENPQ, SFT2D3, PDLIM2, CCDC121, ABCA7, SLC2A4RG, TOR4A, CTXN1, STBD1, DCAF15, RASSF5, TMEM150A, CLCF1, MALSU1, NBEAL2, KLRC2, HOXA9, SLX4IP, B4GALNT4, FBXL8, TLCD4, NFIL3, FGF19, BTN3A3, TELO2, NAA40, AHCTF1, MYC, CARF, SEMA3A, NRIP1, RGL3, EFCAB7, ARID3B, TBX3, CPLX2, TICRR, HFM1, EGR3, DHRS3, DTX2, SLC5A6, IER5L, SLC12A7, PRSS22, ANKDD1B, AVEN, FOSL1, FEZ1, ATG4B, SPEF2, IMPG2, ANKRD52, INPP4B, RAB24, FBXL20, IDUA, MBD3, NAPRT, IZUMO4, SGSM2, NEURL4, TMEM120B, C4orf36, KIF4A, CAMK2D, SAMD13, PPP1R18, GLI2, MYPOP, MPZ, ZNF134, PPP1R15A, NR4A3, SS18L1, DUSP8, SLC3A2, TBC1D3G, DUSP4, DDX47, KIAA0753, RMI2, MTURN, ORC5, SARM1, NPIPB8, AXIN1, CAPN10, RUMY2, ATF3, PCMTD1, DUSP14, BTC, CREB5, MYO1E, PLD1, GALT, GBP2, LRFN4, FBXL14, NR1D2, PIGQ, FAM171A2, MOXD1, ESRP1, NAP1L1, IGFN1, NUTM2A, ARMC2, OVGP1, PAXX, HOXC9, EFNA5, REC8, BRSK1, SLC52A2, TNS4, LZTR1, OSBPL10, PRICKLE1, CANX, C19orf47, MAMSTR, CDKN1B, SMAD6, RNF144B, PYCR3, LIMD2, HJURP, KYAT1, RBM14-RBM4, SLC66A1, EXOC6B, MT1E, POLR2M, KLHL17, AFAP1L1, EFCAB12, AGL, PCNX3, EHD1, CEACAM1, AHR, KLHDC4, WHR1, CACNA1H, LY6G5B, CSTA, UPK1A, ACOT13, COL4A4, ZCRB1, DHX40, RNF207, GNAI1, MAN2C1, ZBTB14, HLA-DMB, CCDC148, RAD21, KDM4B, CAPRIN2, DNAJC12, FAM217B, TRMT1L, RBM38, C21orf58, CCSER1, FRMD8, MAOB, SLC33A2, SH2D3A, RNF170, RUBCN, ID2, CHCHD3, LRRC56, DPP4, AKR7L, COL7A1, ZNF362, DOK7, TERT, PLCB4, PHKG2, ZNF354B, TRPV1, PPP1R3D, UQCRB, KIAA1549L, ZNF608, ERI2, IFITM10, CCDC28A, ITGA7, PITPNM2, MIB2, PCSK7, STRIP2, DUSP10, SERTAD2, RCE1, PTCH2, BUB1, FRMD4A, PLCB1, SBNO2, WDR77, FMNL2, BBS1, ZNF865, PPP3CA, TRAF2, TMEM54, LOC122526780, SLC6A9, TCEAL4, PAQR8, NPIPB5, F2R, MYH15, SEC61A2, CACNA2D4, SLC12A9, CCDC112, SGSH, EIF3H, VARS2, YBX1, NPR3, TEFM, NCKAP5L, SLCO6A1, PCSK4, SHISA9, GJB3, ISL1, RALGAPA2, SCARF1, TNFAIP2, MRPL53, ZNF441, KCNAB3, MSANTD1, ACAD8, NPDC1, WTIP, NDUFAF4, GET4, CDK11A, SLC29A3, DENND6B, GOLGA5, ACD, CDCA2, C1QTNF6, FRG1, CLTCL1, LNPK, CIAO3, MARS2, KSR2, ZNF585A, UBAP1L, THSD4, CLEC11A, CAMKMT, TBC1D5, SIRT7, RNASEH2B, TTLL7, MYOM3, ZNF554, CECR2, GALNT5, ALDH6A1, RUMY1, HAPLN3, SCAMP1, PGAP6, RPL26, STEAP4, TLNRD1, COL12A1, ATXN1, RUNDC3B, LGI4, PPFIA3, LTK, ITPR1, LRCH4, SKAP1, TEAD3, YTHDC1, LMTK3, ATP6V0B, P2RX7, YPEL2, ACSM3, OTUD1, DND1, TBCCD1, AKAP3, SATB1, PORCN, ZNF175, MIER2, JMJD6, PNPO, CHUK, AP5Z1, FSIP2, GPR75, TNK2, SYT13, SLC19A1, TUBGCP6, TMEM123, DOT1L, MROH7, BOC, PWP2, RPS24, TIGD5, ATP5ME, CRACDL, CETN3, KLC1, TCF7L2, PAIP2B, PGRMC2, PRKG1, ASB6, TIMM23B, SERPINB1, MTERF3, USP36, NFKBIZ, C5orf63, BMP6, ZBTB48, TNFRSF12A, RHBDL1, FRMD4B, THAP10, HDAC10, FADS3, TNFRSF13C, ABHD16A, ZBTB20, DOP1A, FAM110A, TSHZ1, PIN4, MBD5, CEP55, NUDT2, CPTP, BICRA, TAGLN, HCN3, RIPOR1, RTKN, HMMR, TRMU, ASCC3, ADD3, CEP85L, MTMR4, BANK1, CORIN, SOX18, BICD2, SGSM3, ARID5B, FAT4, GPAA1, PTGR2, ZNF766, SLC22A17, BCL2L12, FAM229B, APEX1, E2F4, GRWD1, INAFM1, PLAU, ICAM5, ZMAT1, SIAH2, DDX51, KLF9, PLIN4, ST6GALNAC4, DMWD, NDOR1, SYT12, SYTL1, DST, SH2D4A, CEP72, RAB6D, ZNF335, NKX6-1, RPL12, SPACA6, PER2, GNAL, PLEKHS1, KATNAL2, PPP1R13B, ITGB6, OARD1, TMEM106B, ARHGAP8, NSA2, PARP8, SH3TC1, PTGR3, TJAP1, NT5E, WDR91, NR2F6, PIEZO1, PKMYT1, EREG, ZNF579, BMAL1, ETV1, DBP, SPATA33, PDZD7, BBS10, TMEM79, RHBDF1, LARGE2, LIPH, SLC19A2, SNAPC4, C11orf24, FBXL18, MLXIPL, COX20, F10, THAP8, PIP5K1A, TMTC1, TRIM35, CYP2U1, NYNRIN, TRPM8, MYL5, TMEM255B, LY6E, TIGAR, ANXA4, RABGEF1, SYT1, ZNF234, ANKS3, PAQR6, ADGRB2, SH2D3C, FKBP11, FHL3, HSPD1, NOP16, ADORA2B, YRDC, PHAF1, TMSB15A, NCLN, PYGM, BABAM1, PTRH1, BAIAP2, FRA10AC1, CHTF18, DCUN1D2, BLOC1S3, MAML3, ADAMTS13, ADAP1, ARRDC1, KLF16, NATD1, CIRSR, EIF4B, PRKD2, FGFR3, HPX, BIRC3, PCYOX1, TBC1D3B, IQGAP2, LOC102723996, MAST3, LMF2, YPEL4, CCN2, TET1, KLF12, KLHDC7A, SELENOW, TATDN2, RRP8, NCMAP, NAGS, VPS37B, DARS1, GOLPH3L, RARA, TMEM106A, EEIG2, SIN3B, AP5B1, CFAP96, TP53INP1, PLAG1, SPMIP1, ROGDI, HAGHL, HPS6, GPCPD1, GAB2, OR51B2, KIFC2, SLC75A1, MMP17, EID3, ADAMTS10, NR3C2, SLC27A5, TPX2, ZNF701, ACAP3, DEXI, FAM149B1, CARD19, TEPSIN, CNIH2, ATG4D, FRAT2, BAMBI, CBLC, RPL21, AGAP3, LOC102724159, HBP1, ZNRD2, ZBTB3, SNRNP27, ZBTB7B, ZNF391, MSTO1, STK11IP, SH3TC2, EHF, TMEM216, CDC42BPA, OSER1, PTPRG, BBC3, PLK3, LTBP4, LRP3, LPAR3, SULT1A3, IFIT3, BBX, MYLIP, ADM, PPM1N, BNIP3L, PDSS2, RASIP1, PAM, TLCD1, TPCN2, RBBP8NL, MUC16, RPL22, DYSF, C17orf107, CYB561D2, HMGN5, UBXN1, CKAP2, GSKIP, ARHGEF1, UBTD1, ZC3H6, LIN7A, MTSS2, KDM4C, KIF26B, IER3, C11orf71, EIF5, RAPGEF4, ZNF704, NDEL1, TOMM5, RNF125, EGLN1, ZNF460, ARFGAP1, MAPK8IP3, KRT23, FBXL17, LRP11, MAPK12, KLHL18, SEC14L2, ANKRD13D, JMJD1C, UCP3, RBL2, ANKRD37, DEF8, PIK3C3, HIP1R, CLN6, OSBPL7, FAT1, VIM, FBXO31, DEPDC1, FBRSL1, MEF2C, PRRT4, ITPRIPL1, AREG, ULBP1, AXIN2, TBC1D3L, HOXB7, NRARP, PER1, CHRNE, CEP295NL, CCDC34, PRKAR2B, TRAPPC14, SLC36A1, PDIK1L, ACP3, FUT2, CLCN7, FBXO10, WNT9A, SNX11, DNAH5, HES6, PIDD1, ST6GALNAC5, C1orf74, NDUFAF8, TRIM62, RBPMS2, ST3GAL1, DHFR2, IL17RD, SIAE, GPR137C, SFMBT1, NECAB3, RIN2, ZNF280A, XRCC4, SLC6A16, RAB43, TRIM6, FEM1C, SLC5A5, SFXN5, CATSPERG, LYRM1, PDCD4, CCDC30, ARHGAP33, SAMD12, SLC25A53, PTPN21, NIPAL3, TMEM222, DHFR, UCN2, LATS2, TNIP1, ZDHHC2, STK39, CENPT, HPCAL1, SSC5D, NTN4, ATOH8, ARFRP1, NUF2, NEBL, TRMT61A, SYNJ1, RRP12, CDCA7L, TAOK2, SACK1G, C2CD2L, CAST, CYP2S1, CBFA2T3, MAP3K14, URB2, IL17RE, SLC4A3, ANKRD27, CRY1, PIM1, SSTR5, RMI1, TCIRG1, AMOT, VSNL1, RAPGEFL1, BCL9L, ZNF235, SLFN5, ADAT3, TLN2, BRD8, ATXN7L2, APBB3, RBM43, SLC66A2, WDR90, IRX3, AGBL3, EHHADH, HOMER3, ATAD3B, SLC2A8, APIP, DUSP6, NOXA1, TRIM74, ZNF821, UBALD2, ZSCAN16, UCK1, PTDSS2, FOSL2, BCL6, MYCL, RAB36, TFEB, RBBP6, AKR1C1, ATG16L2, MAPK15, SERTAD1, MXD1, CILP2, FRMD3, PLIN5, MXI1, PHETA1, DRD4, TRIM73, NDUFA13, ERF, ASPHD2, MRTFA, HSPA1A, CBR4, CORO6, VTCN1, LENG8, SLCO1B3, SPHK1, HES1, PANK4, TBC1D3H, CCDC85B, SOX9, FKBP7, LZTS3, NECTIN4, TMEM234, BCAM, RBIS, ARHGEF2, TMEM138, CALML4, RIMKLA, EIF2S3B, ZFP90, DGKQ, ZNF316, TCAF1, SZT2, HSD17B11, CHMP5, NFE2, TMEM17, COL11A2, CATSPER2, IKBKG, SLX1B, PAM16, PUS1, ITGA10, NACC2, ATP2A1, CBX8, CEMIP, CILK1, BTBD19, PDE4D, ARRDC2, GRK5, SH2B2, MKI67, SAXO4, FAM167B, RUMY4, IL15RA, COBL, VWA5B2, WNT7B, LOC400499, NDUFA12, DKK1, ZCCHC8, SAP30, DUS1L, MRPL45, ZBTB46, FAAP100, CHKB, ZNF627, CCDC120, IRAG1, CYP27A1, JARID2, STK17B, SCX, PLEKHN1, WNK2, PLCG1, CTU1, ST13, POLR2J2, CLCN2, BRICD5, HSP90AB1, DLX2, GIPR, E4F1, HTATSF1, DSC2, MEA1, DORIP1, CHST3, SYDE1, WNK4, TUBG2, GABARAPL1, PAIP2, MITF, ZNF551, DYRK1B, ANGPTL4, TCAF2, ADAM8, FAM241B, SLC39A13, JUN, SLC9A4, ZNF136, SH2D5, TMT1A, FUT8, KRAS, MSLN, CCDC13, JUND, CERKL, DTD2, LCAT, ARLN, DGKD, SULT1B1, TMEM145, EPOR, PALD1, CLDN15, SSH3, RPS15A, ZNF155, SP5, MECOM, FER, FCHSD2, AFAP1L2, SH3PXD2A, CSRNP1, PPM1J, BCORL1, ABCA1, NTN5, SLC38A12, FHOD1, TONSL, MIEF2, SPATA12, CDK10, C1QTNF12, ARFGEF3, ASB9, CCDC62, SLC9A9, DNHD1, PRAG1, HTATIP2, EML6, EPHA2, PCLAF, TSPO, CFAP36, ZBTB5, CTPS1, ELMOD3, RPUSD1, RPL19, SLC17A7, JMJD7-PLA2G4B, FOS, SLC26A11, PPP1R1C, CTSL, ADAMTSL5, TNFAIP8, FRAT1, GXYLT2, TBC1D3E, AGFG1, ZSCAN2, TUFT1, GABBR1, CYRIA, PLEKHB1, ODAD2, GALNT13, NOL4L, RAB5IF, SEC31B, EOLA2, PIM2, SUSD6, TMCO6, PEX39, BROX, HDAC7, TANGO2, SLC20A1, PABPN1, AHDC1, NIP7, HSPA1B, ZNF33B, HYLS1, UBA7, SRP14, PROSER3, PRKG2, PILRB, SLC29A2, ASPSCR1, ARMC7, GABRE, CCDC154, IFNE, PLEKHH3, INF2, MDGA1, PLXNB1, BMPR2, DNAH6, DIS3L, U2AF1L4, TRIM36, RPS6KA4, NOL12, BRSK2, FAM131A, NPIPA1, NUDT6, LIME1, STRC, CPNE7, MICALL1, PAOX, FASTKD5, EXOSC4, KDM7A, SLC26A6, UAP1L1, LIN7B, EXD3, PDLIM7, PPFIA4, CDC42EP1, ZNF699, CENPF, MAMDC2, GNB3, TRPT1, KLF11, GPR35, NME3, RNF122, GFOD1, RALBP1, SLC25A22, ODAD4, MSI1, ZDHHC8, PRSS12, FZR1, PLPP3, INVS, FABP5, STN1, TAF1A, POLR3GL, POMK, RSRC1, PPP2R1B, HK2, TGFB3, SPATA24, DNAJB4, NSUN5, KCP, TRERF1, MT2A, SPPL2B, IFFO2, ELAPOR2, F8, KRT80, TRIM5, IFT70B, EBF4, SKAP2, MERTK, SLC45A4, FCHSD1, AQP1, FAM43A, ZNF395, PRELID2, SLC35G2, CASKIN2, AKAP17A, BORA, RBM4, RMC1, BCAR1, NFIB, PDGFA, H2AJ, FAM47E, HYCC2, SAMD5, TNFSF18, SHANK1, PLEC, TPD52, CCNO, CYP51A1, TECPR1, IFT74, VWA8, CYP2D6, FBLN7, SLC60A2, HMGB2, NISCH, NHS, PLA2G15, WNT16, CCDC157, EMC8, IFRD2, ST6GAL1, DDR2, DAGLA, TRIM59, POMT1, STYK1, TIGD3, C2orf15, EEF1B2, TNNT1, KLF7, RANGRF, IRS2, ZEB1, INPP5D, ITPRIP, TMEM169, MGAT4C, SULF2, ZKSCAN2, CRYBG1, PLOD2, KITLG, TMEM121, APOL1, EFNA3, SLC39A4, TMEM160, CHPF2, KBTBD8, SMAD1, ING3, SRCAP, MEGF6, ERRFI1, MOK

Column: 41416_2019_477_MOESM10_ESM.xlsx-MUT-0-120-Symbol
Caption: peaked between 30 and 60 min following stimulation (Fig. 4a, b and Supplementary Table **8**)  Supplementary Table 8
Genes (1908): ZBTB48, SAMD12, RARA, LRRC56, SELENOP, TAF1C, EREG, CLN8, OSBPL10, SMARCA2, C1orf74, MSANTD1, MBD6, KLF16, DLGAP5, MTSS2, MIB2, ATXN7L2, HCN3, STEAP4, TPT1, RMI2, RELL2, IQGAP1, TOP2A, EXOSC4, PALD1, CARF, PLCG1, SPATA2L, CKAP2, CPS1, TUBG2, NPIPA1, CFAP74, SLC30A1, SLC2A6, NEK5, EIF1B, RELB, OARD1, TCIRG1, GATM, HLA-DMB, DOP1A, LTBP4, MYBBP1A, HSPA1B, NTN5, BRAT1, HSPD1, ZNF766, HPS6, ADAP1, NUTM2A, ARMC7, XRCC4, SKAP2, DUOX1, MKI67, CARNS1, RHBDL1, CHKB, GAB1, RGL3, LMF2, NPIPB5, TSPO, QTRT1, NDOR1, MAP2, AP1S2, ANP32B, TMEM222, FUT8, BICRA, CARD9, SLC12A4, LIPT2, NRARP, NAA10, MAML3, SLC12A7, AOC2, ARFGAP1, FAM229B, KLHL17, DYSF, NFE2, CLCN2, CDR2L, RMI1, RABGEF1, ZDHHC8, SPATA12, CHCHD3, KANSL1L, PI15, MAP3K11, ANKRD37, DENND4B, CIAO2B, KRT80, LRP3, NAB2, TANC2, GRHL3, ODAD2, CBX4, POLR2M, SERPINE1, ARHGAP39, LAMA5, AGAP3, LNPK, UBA7, TMEM106B, VPS18, BEGAIN, ENTPD2, SYT12, PHKG2, PCLAF, PDE11A, NME2, SEMA3D, SLC26A6, NUF2, DIS3L, KCNIP2, EHHADH, DNAH6, RBM4, RIMKLA, TLCD4, TMEM144, CEP68, ITGB6, TICRR, KCTD16, CIAO3, NAT9, WDR48, ADAMTS13, RPL19, IL17RE, TBX1, DNAJC8, KLHDC4, C14orf132, SNX11, CDCA2, MLXIPL, KITLG, NATD1, ZKSCAN1, ZNF787, PDE12, LCAT, ARHGEF10, CPTP, PRRT2, ZNF658, NTN4, RUMY1, ARL4A, EGR1, INPP5E, NOL12, TRIM35, STAMBPL1, RBL2, LY6E, GNAI1, METRNL, PLD1, BNIP3L, ESRP2, NAGS, MAPK15, PILRB, MST1R, ABRAXAS1, SH2B2, E2F4, NSA2, PARP8, TONSL, CATSPERG, BRD7, ODAD4, NUCKS1, ADAMTS10, RIN2, ULBP1, CENPT, BANK1, PIGQ, HOXB2, RWDD2B, RHOU, FBXL20, NYNRIN, OR51I1, DNAH10, DNAJC12, E4F1, NUDT2, BMAL1, LIMCH1, POLR2J2, LRCH4, SP5, NBR1, BORA, DDAH1, SPRY3, DMPK, U2AF1L4, MRPL41, CCNG2, PUSL1, ZNF816, TCAP, PRKAR2B, KLF12, DUSP14, KYAT1, BCORL1, TMEM169, ZNF585A, MAPKBP1, TNFRSF25, ABCA1, NBEAL2, PER2, ATG101, ARID3B, SARS2, LIF, NOP16, FAM111A, MT-ND3, RASSF6, EIF1AD, RHOT2, TMEM175, SLC20A1, TMEM145, GOSR2, ZNF707, INAFM1, FAAP100, FOSL1, HAPLN3, RAB43, NDEL1, ENGASE, SH2D3C, PDSS2, ZNF821, DHRS3, CTXN1, HSD17B11, SLC2A4RG, AHDC1, STRC, TRIM73, HK2, HILPDA, GPR137C, ZNF235, FAM131A, SNX3, SIVA1, ATG4D, SSC5D, PRKCG, PBXIP1, CAMK2D, CNIH2, FBXO31, PADI3, LRFN4, SCLY, BTBD19, TSLIG3C, ADM, MXI1, SRF, FAM81A, ACAD8, SNAPC4, FASTKD5, SS18L1, MDGA1, DPY19L4, SHC2, GOLPH3L, IGSF9B, RUNDC3B, KSR2, ZNF554, FRMD4B, SLC4A3, AXIN1, NOL4L, TBC1D3L, SMAD1, NICOL1, EFCAB7, GPR179, SMOX, CCDC157, PAM16, ACHE, TSHZ1, SIAH2, SBF1, EPOR, TBC1D24, ZNF791, PLPP3, ZNF184, NLGN3, ZC3H6, TMT1A, MEF2C, PCSK4, CFDP1, ANGPT2, ADGRB2, VARS2, AK4, SIN3B, PLK3, ATG4B, KCND1, CFAP46, WDR72, THAP10, CD151, PPFIA4, KRAS, CCDC34, BIRC3, PNPO, MRTFB, TPX2, PRRT4, HELZ2, FERMT2, ZNF696, ZNF699, LASP1NB, STK11IP, BICD2, ARFGEF3, CCDC122, CHRNE, ZNF280A, MIEF2, POTEF, IZUMO4, RASGRF1, FANCA, PIK3C3, OPLAH, RAPSN, SENP3, DUSP4, PTPN21, CCSER1, FAM241B, STK17B, FHIP2B, PISD, SLC3A2, EDEM1, MAST3, GALT, SLX1A, KAT6B, OSER1, CAST, CEBPB, RPS24, TRAF2, CCDC78, IRX3, BAZ1A, SOX13, HKDC1, CTU2, SKIDA1, ST6GAL1, TFAP2E, PLEKHN1, IDH1, TMEM255B, PSIP1, IFRD2, ABCC10, HMMR, SLU7, KIFC3, FRMD3, PHF13, ADCK5, IKZF2, FAM217B, RBM43, WDR62, KRT23, TRNAU1AP, DGKD, VCAN, FBXO32, COL7A1, KLRC2, GABBR1, NPIPB4, SARM1, SFT2D3, MYL5, MYH15, ST13, PEX39, FAM174C, SH3BGRL, FRMD4A, ZNF217, SLC33A2, AQP1, PFKFB3, IMPG2, NOP2, RTL5, CAMK1D, PHEX, OSTM1, TTLL5, SOCS3, SLC1A1, PRSS51, ZNF627, TRIM69, NPR3, DNAH5, PRDM8, TMEM216, RAD51AP1, SCN1B, FRG1, DNAJB4, RRAD, ENO1, POLR1H, GAB2, PPP3CA, TMEM234, APIP, COX20, SLC10A3, RBIS, PABPN1, F2R, HAGHL, MYC, ST6GALNAC4, KLHL18, COL12A1, WNK2, CDAN1, UCK1, C4orf36, TBC1D3B, SHISA8, PWWP2B, CEACAM1, TAF1A, ETV1, CRACDL, CCDC74B, ZNF254, MAT2A, CYP2S1, NECTIN4, H2AJ, REC8, MOK, AKAP17A, TBC1D5, RHBDD3, PPARGC1B, NUDT6, TIMM23B, ZNF134, KDM4C, ICOSLG, TMEM150A, DSC3, HRH1, CARD10, TLCD3A, CYP2U1, ANGPTL4, PPFIA3, AGRN, ABHD17A, ERF, FZR1, MEMO1, CYP27A1, DHX34, ADAM8, KRCC1, FBXL14, KLHL28, NAA60, IFNE, CA8, INF2, BRD8, SLC39A13, SEC61A2, PAIP2B, CC2D1B, DOK7, CASKIN1, FRA10AC1, PDLIM2, SLC35C1, ZNF155, TMEM86B, AHCTF1, COL4A4, NFKBIA, ARRDC4, KIAA1549L, POMT1, TNFAIP2, TRERF1, MCRIP2, STBD1, INPP1, AHR, GFOD1, DHX40, TRIM5, DPF1, PORCN, CEP55, CANX, SELENOO, CAMKK1, GRK5, AGL, RPL23, COBL, TMC4, IRAG1, NEBL, CORO7, VWA8, RPS6KB2, KLRK1, ANTXR1, TNFRSF13C, NKX6-1, RAB6D, CHMP5, ZBTB46, BAIAP2, NCLN, FAM171A2, WTIP, H1-0, RFNG, JUND, DGKQ, SLC52A2, ARRDC1, HOXA5, VPS37B, NDUFS7, MICALL2, TBX3, UTRN, SUSD6, ACP3, DUSP8, ZNF572, CLCN7, PDF, UQCRB, TMEM121, ATAD3B, BMPR2, LRRC14, SATB1, IL17RD, MT-ND4, SPATS2L, CMBL, DND1, SLC75A1, YPEL4, SLCO6A1, BCL2L12, RASSF5, MYCL, VWA5B2, ZNF354B, RAB24, IPPK, SULF2, ZNHIT2, PPP1R10, INPP5D, BTN3A3, EPS8L1, FBXL18, NRBP2, SULT1A3, D2HGDH, RRS1, AMDHD2, CSTA, EPB41L4A, DEF8, JMJD1C, CCDC142, STRIP2, CCDC121, CRY2, SYDE1, ACSM3, UPK1A, MTURN, ATG14, GRIN2B, PPP1R15A, TGFBR3L, GDF15, ATOH8, PPP1R18, NR4A1, TPI1, NEK3, SSH3, SKI, ZNF234, SLC22A31, PRICKLE1, LURAP1L, ORC5, EIF4A1, PLSCR4, P2RX7, AKAP12, KCP, IFIT3, BBX, HMGB2, THSD4, PPP2R1B, SYT1, UQCRH, DST, EEIG2, CENPQ, SKAP1, LDHA, MOXD1, PLOD2, CATSPERQ, RAB4B, SPTBN5, HELB, PGP, AFAP1L1, SHANK1, SHROOM1, MRPL38, CHST15, ELMOD3, MAPK8IP3, CECR2, ZKSCAN2, YBX1, HJURP, GFY, EID3, SELENOW, EIF4B, C19orf12, PLAT, GPR153, LIME1, ING3, MROH7, CLEC11A, EIF5, FOSL2, EHD1, ASCC3, STX1A, NPIPB6, PCDH7, ZNF845, MAP3K6, SEMA3A, FBXL6, TMEM186, TATDN2, GPR157, TYK2, ABCB6, BDH2, PER1, APOBEC3A, KDM4D, HES1, UCN2, DIXDC1, PLAU, C9orf85, SHISA9, CACNA2D4, PGAM1, IL15RA, PDLIM7, FNIP2, RNF144B, CCDC30, BUB1, MYO15B, SLC66A2, NT5E, ATG16L1, PAXX, LIMD2, PRELID2, RASIP1, ANO1, CFAP20DC, CTSL, SOX18, SSBP4, ACAP3, CSRNP1, ASB9, PRR5, KLRC4-KLRK1, ASB6, CHML, ARB2A, HIP1R, EBAG9, PRSS22, NKX2-8, SYTL1, MBD5, PTTG1, PLCB4, SCYL3, PPM1N, TTLL7, MPZ, CCDC148, MROH6, NLRC5, SLFN5, CACNA1H, HTATIP2, TIGD6, RSRC1, ARC, ZNRD2, SIGIRR, DNASE1L2, NDUFA3, PRKG1, MTUS1, SOX9, CLTCL1, ERI2, APBB3, SULT1B1, PRIMA1, ELL, C2CD2L, IFT74, SAMD10, BCAR1, TTLL3, PGRMC2, CEP170B, RPL27A, AGO2, PCNX3, ADAT3, PAQR8, DDIT4, MEGF6, REX1BD, CYB561D2, FKBP11, DDX51, RAPGEFL1, RBPMS2, C1QTNF12, ANKRD27, MAMDC4, ZBTB7B, CAPN15, NDUFA13, TCAF1, RB1CC1, LIPH, NPDC1, BAK1, PCSK7, LRP2BP, AK9, LIN7B, F3, PARD3, RPL21, TRIM10, NPIPB8, SYNPO2, SLC29A3, FSCN2, LYRM1, TSPAN4, MEA1, RTKN, ACRBP, EFNA3, SAMD5, ARFRP1, UBALD2, MYOM3, TRMT61A, ATP6V0B, KLHDC7A, PDGFA, MAN2A2, USP36, MT2A, NHS, DAB2, PWP2, PSTK, SLC29A2, CMC2, FBXL17, ANTKMT, DHFR, GLIS2, TRIM74, GALNS, COL13A1, KIAA0232, SLC39A4, FERMT3, SLC26A11, KIAA0513, MAOB, TOMM5, TIGAR, MUC16, PDK3, SLC60A2, TBC1D3I, PHLPP2, SCARF1, COL1A1, PROSER3, SPACA9, PNRC1, RIBC1, TUBGCP6, ZNF701, SLC24A1, TRIM36, PRR11, ACAA2, MYRIP, FSIP2, RAD9A, PIM2, MT-ND1, DNAH1, CARD19, LATS2, GPAT2, SLC2A12, P4HA1, MGAT4C, MYO18A, HMGN5, MAP3K15, DPP4, FCHSD2, TLCD1, ADORA2B, NR3C2, RAB36, RBBP6, ARL6IP5, VSNL1, ALDH6A1, ZNF25, PIDD1, IGHMBP2, CYRIA, MT-ND2, MYO1E, NFIB, CHAC1, ZBTB5, MROH1, ACOT13, CDK19, HTATSF1, TRIM62, JAG2, SLC61A1, NAP1L1, CHST1, ARVCF, RRP8, OVGP1, PAQR6, AMOTL2, CCDC62, TMEM201, VIM, OTUD1, DLX2, NR1D1, CDCA7L, PAIP2, GSKIP, NDUFA11, SULT1A4, TMEM17, MARCKS, EIF5AL1, KIAA1143, TCEAL8, PTDSS2, CIRSR, PTPRG, POTEE, SOX8, TNS4, IFTAP, ITGB1BP2, PRDM16, GPCPD1, BBS5, CDC42EP1, TP53INP1, EHF, TECPR1, ZSCAN16, MAP1A, DYRK1B, TMEM139, ZNF669, NDUFAF8, SLC22A17, BCAR3, TMEM123, IGFBP5, SNED1, TRPM8, ZDHHC2, ICAM5, RHPN1, ARRDC2, ARSA, PLEKHH3, MAMSTR, ZNF385C, LIN7A, PDIK1L, FADS3, DORIP1, RSKR, SGSM2, RRP1, DENND6B, CPLX2, ARLN, IRS2, KCNAB3, TRIQK, TLCD2, CYP2D7, COX6A1, EBF4, BYSL, FLCN, PDE5A, SLX4IP, FASTK, BCL9L, TRIB3, DEPTOR, PPP1R13B, ASTE1, RUNX2, TRIM3, HSP90AB1, LSM7, MAMDC2, AVEN, TMEM138, SH2D3A, FBRSL1, DTX2, SLC9A4, PTMA, RRP9, CHMP1B, SH3PXD2A, WNT9A, BAMBI, ZBTB44, FHL3, PDK4, TMTC1, NACC2, CD24, ZNF326, F10, ZNF441, DIAPH3, OLA1, ESRRA, ANKLE1, ASPNAT, SUCLG2, ZNF551, RUMY3, MT-CO2, FBLN7, SLC66A1, DSG2, YRDC, SH2D5, BROX, METRN, ARMC2, ARMH4, C19orf47, OR51B2, GRAMD2A, CKAP5, NDUFAF2, SEC31B, STK39, PNPLA7, LRP1B, RNF122, CALD1, SERPINA1, ARK2C, SLC45A4, LY6G5B, NR2C2AP, CALML4, UST, MAPRE3, MRTFA, INPP4B, MSH5, GNB1L, TLN2, SGSH, DDR2, LPAR3, MAP6D1, EEF1B2, C1orf159, PLEKHB1, MC1R, CTPS1, PABPC1L, PYGM, B4GALNT4, CCDC13, TNFAIP8, DOT1L, ADAMTSL5, CCDC85B, ID2, ERRFI1, RICTOR, KLF11, CCN2, KIFC2, FHOD1, GABRE, CAPN10, PITPNC1, DUS1L, SAP30, PYCR3, ZNF579, IQGAP2, ELP4, PPP1R1C, CORIN, CHPF2, SMAD6, FBXO10, ANO9, DEPDC1, SYNJ1, POLR3GL, SPATA33, FANK1, KCTD13, CEP85L, NOXA1, TLR1, ADD3, SERTAD2, VWCE, RALGAPA2, MMP17, PABPC1, TNFRSF12A, TAOK2, C17orf107, SLC12A9, RHBDL3, TENT4A, KIAA0753, GPSM2, TBCCD1, MB, DDX31, ZNF410, CHTF18, SLC25A53, LRAT, HOXB7, CBX8, CDKN1B, ITPR1, BBS1, BAHD1, CRTC3, PIP5K1A, ADAM11, SLC35G2, CBLC, MBD3, SBNO2, TENT5B, PDZD7, FEZ1, ATG16L2, ZNF704, SZT2, AKAP13, PLEKHA2, SLC7A6, BRSK1, RNF103, POLR1B, FAM241A, EGR3, EPHA2, MIMS1, CDC42BPG, DRC7, SRCAP, WDR97, TFEB, MAN2C1, ZBTB20, CCNG1, MLLT3, ZCCHC7, MYO19, TMTC2, GALNT13, IKBKG, APOL1, SLC27A5, PAM, C21orf58, BLOC1S3, TOLLIP, EME2, CFAP57, SMARCC1, CPT1B, ABCB8, BAIAP3, VCF2, TTLL4, MIER2, FABP5, CDK5RAP3, PAOX, ZNF292, SIRAL2, TEAD3, TTL, CASKIN2, CRY1, MMP23B, RAB5IF, WDR31, SERPINB1, EXD3, F8, RNF182, FOS, KDM6B, PDGFB, TMEM198, HOMER3, PLXNB1, ATP2A1, PPM1J, ZNF395, SFXN5, TIGD5, RASSF1, NPEPL1, DRD4, TLE1, GNB3, UBAP1L, KLF7, RBM14-RBM4, ZMAT1, TMEM106A, UCP3, TRPM2, PTCH2, BCL2L11, AKAP3, ARID5B, SLC6A16, HOXA9, DNHD1, EFNA5, RPUSD1, MYPOP, TNIK, ACD, HPCAL1, KIF4A, MYLIP, RPL12, YTHDC1, CDKN3, TRMT1L, ANKS3, HES6, EPHA1, SH2D4A, TRIM47, DUSP10, NISCH, GRWD1, GLI2, AGFG1, AEN, TEPSIN, TRIM59, CDK11A, OPRL1, TNFRSF1A, PITPNM2, MTMR4, NECAB3, RUBCN, NBEA, DAGLA, POLR2L, ABHD16A, FRAT2, CILP2, PTGR2, EIF2S3B, ULBP3, SLC2A8, CTU1, PPRC1, GBA2, PTGER4, TRPV1, RPS6KA4, FMNL2, TMC6, ATF3, MARS2, CAMK4, TET1, RANGRF, WHR1, CXXC4, SLC17A9, NEB, GPR75, JMJD7-PLA2G4B, ATRNL1, DLEC1, FAT1, BOC, IGFN1, SLC49A3, NPR2, GABARAPL1, HYLS1, FRMD8, PTGR3, PGAM4, PEG10, DZIP3, SPHK1, SUPT3H, PXDC1, PRKG2, RUMY4, AKR7L, CD44, MAP2K3, NIP7, TSEN54, PKMYT1, TEFM, PKD1, ZEB1, TBC1D3H, PDE4D, ROGDI, TCF7L2, FER, TRPT1, SPEF2, DCUN1D2, PLAG1, BBC3, PITX1, CORO6, ITPR2, MFNG, ACTRT3, RAD54L2, MSTO1, AP5B1, TMEM45A, PUS1, CHUK, RMC1, SH3TC2, ZBTB14, CBFA2T3, GXYLT2, GPAA1, GSTCD, HYCC2, NEK2, LMX1B, LMTK3, TAGLN, SRPX2, TMEM160, JMJD4, ATP2B4, JMY, ANKDD1B, NAA40, HFM1, FRAT1, CREB5, ZNF391, PPP6R2, AJUBA, FAM47E, IKBIP, RFX3, TRAPPC12, TCP11L2, MECOM, DMWD, FCHSD1, MAP3K14, MT1E, NAPRT, UBC, PGGHG, ZNF316, CHST3, PRAG1, TTK, CETN3, GJB3, RNF217, PLEKHJ1, C8orf58, DSC2, SPTSSB, CERKL, MAN1A1, AXIN2, JARID2, NR6A1, ZGPAT, RORC, DUSP6, MT-CO1, DARS2, TMEM259, TERT, ZCWPW1, CATSPER2, YPEL2, TBC1D3E, SCAMP1, MRPL45, GBP2, TUFT1, ZNF175, RBBP8NL, GPR35, SPATA24, TBC1D3G, CREBRF, URB2, TESK1, TRAPPC14, JMJD6, NBAS, CILK1, HDAC10, AREG, NME3, GOLGA5, EML6, PIM1, CCDC120, SLC19A2, DTD2, WDR77, BTC, TANGO2, CYP2E1, JUN, DEPP1, ATG2A, ESRP1, KMT2B, TJAP1, ARHGAP45, OGFRL1, ZNF335, SLC7A1, CYP27B1, MAML2, SENP8, KLF9, VPS37D, ANXA4, BAX, RNF125, ENPP5, PBX1, IDUA, GRIN2C, FBXO44, WNK4, SH2B3, NEURL4, DEXI, TMEM120B, MTG1, NOTCH1, ONECUT3, SEMA7A, ZNF367, GNAL, TMEM79, SERTAD1, SLCO1B3, ALS2CL, CAMKMT, AK7, DHFR2, POMK, SLC39A10, PUS10, CDH24, AMH, SLC25A13, TRIM2, NOL6, SIRT7, UBXN1, LZTR1, PTRH1, HBP1, KCNB1, PRSS12, HPX, E2F2, THAP8, ZNF136, GPX8, PCMTD1, KREMEN2, SMS, STYK1, CDC42BPA, TGM1, CEP164, CCNA2, ITGA7, CLN6, RNF170, CFAP96, PLXNA1, YPEL1, KATNAL2, SYF2, ZNF324, SMG5, TMSB15A, MT-ATP6, C11orf71, SMAD9, SAXO4, MED22, RPS15A, DBP, RRP12, UBTD1, HOXA7, SLC5A6, TNXB, FGD3, RCE1, EIF3H, BLID, PEAR1, C2CD2, ADCY6, SLC9A9, ASPSCR1, GET4, SEC14L2, STK40, RND1, KLHL24, PER3, FAM219A, TRMU, NOTUM, NUSAP1, RASSF7, ZFP90, AP5Z1, NCKAP5L, UBE2F, KIF20A, AOC3, BMP6, NUAK2, C11orf24, CBR4, LLGL2, CCDC28A, EOLA2, TNFSF9, SPACA6, CYB561A3, HES4, RAD21, LIX1L, NPIPB3, MDFI, SLC6A9, ELF1, SNTB1, TAS2R3, ITPRIP, TLNRD1, IER5L, TNFSF18, NCMAP, ELAPOR2, SH3TC1, DARS1, ZNF598, PGAP6, BMF, ANKRD13D, STN1, TRPM4, DKK1, FABP6, ZFYVE27, PNKP, WDR90, SFMBT1, COL11A2, RHOBTB1, HK1, C6orf136, CLDN15, BICRAL, SLC17A7, MITF, KBTBD8, SPPL2B, SLC5A5, MTERF3, EXOC6B, SCX, EFCAB12, PPP1R3D, HESX1, FAM162A, CLASRP, KLLN, SAMD13, BTN3A2, TNK2, TCEAL4, CCDC154, FAM149B1, CCDC61, ITPRIPL1, GALNT5, UAP1L1, KCTD18, INVS, BICDL1, PLEKHS1, ZBTB3, MT-ND5, GPR146, NR4A3, MUS81, PIN4, FAM167B, WNT7B, FBXW9, MICAL1, WDR91, POLR2J3, BABAM1, CLCF1, CHRNA10, ATP5ME, SPRY4, UQCC5, DCAF15, TNNT1, MSLN, LGI4, CENPF, TPD52, HSF4, RDH13, PDZD2, PHETA1, NFKBIZ, IER3, ZFYVE28, CEP295NL, SH2B1, NDUFAF4, TNIP1, CXXC5, PLA2G15, TICAM1, MT-ATP8, KIF11, CYP51A1, TCAF2, FUT2, RALBP1, OSBPL7, NUP35, PLEC, NREP, ARHGAP33, SACK1G, SLC36A1, ATL1, MAPK11, PGM2L1, PLCH1, TIGD3, OVOL1, RNASEH2B, MICALL1, BRSK2, TYW1B, SRC, TMEM184A, SIAE, PLIN5, BCL6, NSUN5, CPNE7, CD101, ZC3HAV1L, BBS10, LENG8, FHOD3, ZNF165, NR2F6, LARGE2, DSP, ZNF460, ZCRB1, ZNF276, ZFP69B, FGF19, WRAP73, FGFR3, RAB7B, MT-ND4L, SYT13, C3orf62, PIK3IP1, RIPOR1, HSPA1A, BNIP3, MSI1, MIS18BP1, CEMIP, L3MBTL1, ASPHD2, ATXN1, GEMIN4, ZNF142, FAM43A, AFAP1L2, ST3GAL1, TOB1, MERTK, PRR15L, PARD6B, RELT, VTCN1, PRKD2, FAM53A, CFAP36, GPANK1, TRPV6, ABLIM1, CBARP, FAT4, ANKRD52, GGA3, MT-CO3, KLC1, CCNO, PIEZO1, RPL22, HDAC7, NUDT16L1, NRIP1, MXD1, NFRKB, SRGAP1, RBM38, FKBP7, TRIM6, MGAM, DDX47, WDR4, KIF26B, COMMD5, TMEM54, EGLN1, SLC25A22, CACNB1, MAPK12, NDUFA12, TPCN2, ZSCAN2, ZNF865, MAOA, MALSU1, TMEM63C, CAPRIN2, TELO2, SERTAD4, AKR1C1, AGBL3, PHLDA2, ZNF608, KDM4B, APOLD1, LTK, SCO2, ARHGEF2, RAPGEF4, SLC19A1, CCDC112, WNT16, SLCO4A1, AMOT, FAM110A, NHEJ1, FBXL8, IQCN, LZTS3, ACP7, IFITM10, SGSM3, LRP11, PANK4, HOXC9, BSCL2, HOXA3, APEX1, PHLDB2, PARP15, BRICD5, ZNF33B, BCAM, HCFC2, ZNF84, RPL26, SLX1B, ABCA7, PLIN4, SRP14, BCL11B, FN1, GLDC, ARAP2, SLC38A12, PHAF1, NIPAL3, CEP72, ST6GALNAC5, TOR4A, PLA2G7, CKAP2L, RUMY2, GIPR, KDM7A, PLCB1, IFFO2, GDPD3, DUSP5, SSTR5, ARHGEF1, RNF207, C2orf15, IGF2, URGCP, ARHGAP8, ISL1, KIF17, ZNF85, DOHH, NFIL3, UCN, HGFAC, KIF26A, NCAPD2, SNRNP27, SCART1, ITGA10, HS3ST1, MRPL53, C5orf63, FBXW5, ZNF362, SMPD2, FEM1C, RHBDF1, ST3GAL2, GPRIN3, NR1D2, NFKBID, PDCD4, C1QTNF6, RHBG, CDK10, CYP2D6, PCYOX1, TGFB3, TMCO6, GPS2, EMC8, ZCCHC8, SOWAHB
